Paper: PMC11387196
Source: Rummagene, which extracts columns of genes from supplementary tables. Genes are given as human symbols even where the study used another organism, and not in the table's order.

Column: 41588_2024_1884_MOESM4_ESM.xlsx-Contents-Table
Genes (13): CADM1, CD82, CDK2AP1, CRYBG1, DENND2B, IL24, KLF6, MMP11, SDCBP, ST13, ST14, ST18, ST7

Column: 41588_2024_1884_MOESM4_ESM.xlsx-ST5_GWAS-Closest_Gene
Genes (255): ACTRT3, ACYP2, ADAT2, ADIPOQ, AP4B1, APOE, ARL4D, ATAD5, ATM, ATP8B4, ATXN2, BANP, BEND3, BET1L, BMPR2, BOD1L1, C11orf65, C1orf167, CCDC117, CCND3, CD164, CDA, CDK12, CFAP184, CHAF1A, CHD1L, CIMAP1B, COPZ1, CRLF3, CT47B1, CTC1, CTDP1, CXXC5, CYRIA, DCAF12, DCAF4, DDX6, DEFB115, DEFB125, DEPTOR, DMC1, DMRT1, DNAH2, DOC2B, DRG2, DUSP22, DYNLL1, EIF3CL, ENO1, EPC1, ESYT3, ETS1, ETV6, EXOSC9, FAIM, FAM117A, FAM20C, FANCL, FBRSL1, FKBP9, FN1, FRG2B, FRYL, G3BP1, GAB4, GATA2, GDI2, GTF3C5, GTPBP1, H3-7, HBB, HDDC2, HELB, HMGXB4, HNRNPM, HNRNPR, HSPA1B, HSPA4, IGLL1, IKZF1, IKZF2, IL20RB, IL27, IP6K1, ISL1, IVNS1ABP, KANSL1, KBTBD7, KDM2A, KIAA2012, KITLG, L3MBTL3, LARP1, LCORL, LLGL1, LMLN, LTN1, MAGEA3, MAGT1, MAP2K2, MARCHF2, MAX, MBP, MBTPS2, MCM4, MED24, MGA, MN1, MNS1, MOB1B, MON1A, MORC1, MPHOSPH6, MSANTD2, MST1R, MTOR, MXD4, NAA38, NAF1, NCAPG2, NFYC, NINL, NOC3L, NOL11, NOTCH1, NRIP1, NUDT5, NUP88, OCIAD1, OCLN, PABPC4, PAPOLA, PARD6G, PARN, PARP1, PAX5, PCYT1B, PDCD2, PHACTR4, PIBF1, PIF1, PIWIL1, PLEKHG4B, PML, POGZ, POLA1, POLI, POLR2J, POMZP3, POT1, PPHLN1, PPP4R3A, PPP6R3, PRAM1, PRDM14, PRDM7, PRIM2, PRMT2, PRR14L, PRTG, PSMB4, PSMB5, PSMB7, PSMC3, PTGES3, PURG, QKI, R3HDM1, RAB2B, RANGAP1, RBL2, RBX1, RFWD3, RNASEH2B, RPA1, RPA2, RPAP2, RPN1, RPS8, RRM1, RRP12, SAMD11, SAMD4B, SAMHD1, SEC61A2, SENP7, SERP2, SETBP1, SH2D6, SH3GL1, SHQ1, SLC16A4, SLC16A5, SLC2A9, SLC35B1, SLC4A7, SLC7A10, SLX4, SMC1B, SMC6, SNTA1, SOX5, SPDYE16, SPI1, SPMIP7, SPOCD1, SPRED2, SRSF9, STAG3, STK31, STN1, SWT1, SYAP1, TCL1A, TDRD9, TENT2, TENT4B, TERF1, TERT, TEX29, TFEC, THADA, THRB, TK1, TMEM68, TNPO3, TOPBP1, TRMT1, TRMT61B, TRPC3, TSPOAP1, TXLNG, TYMS, UBE2D2, UNC80, UQCRFS1, USP11, USP7, UTF1, VIPR2, VIRMA, VSIG4, WEE1, XPO7, ZBTB14, ZBTB20, ZC3H4, ZIM2, ZNF254, ZNF257, ZNF462, ZNF596, ZP3, ZPR1, ZXDA

Column: 41588_2024_1884_MOESM4_ESM.xlsx-ST7_ExWAS-Gene_Name
Genes (22): ACD, CALR, CDH16, CTC1, DCLRE1B, HBB, JAK2, MTCL2, MTSS2, MYH11, NAF1, PARN, PCIF1, POT1, PPDPF, RALYL, RTEL1, SAMHD1, TERF1, TERT, TINF2, ZSWIM1

Column: 41588_2024_1884_MOESM4_ESM.xlsx-ST8_ExWAS_conditional-Variant_1_Gene; 41588_2024_1884_MOESM4_ESM.xlsx-ST8_ExWAS_conditional-Variant_2_Gene
Genes (18): ACD, CDH16, CTC1, DCLRE1B, HBB, MTCL2, MTSS2, MYH11, PARN, PCIF1, POT1, RALYL, RTEL1, SAMHD1, TERF1, TERT, TINF2, ZSWIM1

Column: 41588_2024_1884_MOESM4_ESM.xlsx-ST10_Collapsing-Gene
Genes (25): ASXL1, ATM, BRIP1, CTC1, DCLRE1B, G3BP1, HBB, NAF1, PARN, POT1, PPM1D, RTEL1, SAMHD1, STN1, TERF1, TERT, TET2, TINF2, TK1, TRIM27, TYMS, WRAP53, ZNF451, ZSWIM1, ZSWIM3

Column: 41588_2024_1884_MOESM4_ESM.xlsx-ST11_Colocalisation-TL_closest_gene
Genes (168): ACYP2, AP4B1, ARL4D, ATAD5, ATP8B4, ATXN2, BANP, BEND3, BET1L, C11orf65, CCND3, CD164, CDA, CDK12, CHD1L, CIMAP1B, COPZ1, CT47B1, CTC1, CTDP1, CYRIA, DCAF12, DCAF4, DDX6, DMC1, DMRT1, DOC2B, DRG2, DYNLL1, EIF3CL, EPC1, ETV6, EXOSC9, FAIM, FAM20C, FANCL, FBRSL1, FKBP9, FN1, FRYL, G3BP1, GAB4, GATA2, GDI2, GTF3C5, HBB, HDDC2, HMGXB4, HNRNPR, HSPA4, IGLL1, IKZF2, KANSL1, KBTBD7, KDM2A, KIAA2012, KITLG, L3MBTL3, LCORL, LMLN, MAGT1, MARCHF2, MAX, MBP, MBTPS2, MCM4, MGA, MN1, MNS1, MOB1B, MPHOSPH6, MSANTD2, MST1R, MTOR, MXD4, NCAPG2, NFYC, NINL, NOC3L, NOL11, NOTCH1, NRIP1, NUP88, OCLN, PARN, PARP1, PAX5, PDCD2, PIBF1, PIF1, PIWIL1, PML, POMZP3, POT1, PPP4R3A, PRMT2, PRR14L, PSMB4, PSMB7, PTGES3, PURG, QKI, R3HDM1, RAB2B, RANGAP1, RBL2, RFWD3, RNASEH2B, RPA2, RPAP2, RPS8, RRP12, SAMD11, SAMD4B, SAMHD1, SEC61A2, SENP7, SETBP1, SH3GL1, SHQ1, SLC16A4, SLC2A9, SLC35B1, SLC4A7, SLC7A10, SLX4, SMC1B, SOX5, SPI1, SPMIP7, SPOCD1, SPRED2, STAG3, STK31, STN1, SWT1, SYAP1, TCL1A, TDRD9, TENT2, TERF1, TERT, TFEC, THADA, THRB, TK1, TMEM68, TOPBP1, TRMT1, TRMT61B, TSPOAP1, TYMS, UBE2D2, UNC80, USP11, USP7, UTF1, VIRMA, VSIG4, WEE1, XPO7, ZBTB14, ZBTB20, ZC3H4, ZIM2, ZNF257, ZNF462, ZXDA

Column: 41588_2024_1884_MOESM4_ESM.xlsx-ST12_Proteomic_MR-protein
Genes (9): BCL2L15, CDA, F11R, HDDC2, NUDT5, PARP1, RPA2, SPRED2, TK1

Column: 41588_2024_1884_MOESM4_ESM.xlsx-ST16_Meta_Novel-Closest_gene
Genes (5): DCUN1D4, ERG, FAM120A, NSD1, RSL1D1

Column: 41588_2024_1884_MOESM4_ESM.xlsx-ST18_CH-gene; 41588_2024_1884_MOESM4_ESM.xlsx-ST19_CH_VAF-gene
Genes (15): ASXL1, BRAF, DNMT3A, GNB1, IDH2, JAK2, KRAS, MPL, NRAS, PPM1D, PRPF8, SF3B1, SRSF2, TET2, TP53
